Paper: PMC10589082
Source: Rummagene, which extracts columns of genes from supplementary tables. Genes are given as human symbols even where the study used another organism, and not in the table's order.

Column: 43016_2023_849_MOESM4_ESM.csv--country; 43016_2023_849_MOESM3_ESM.xlsx-Change_in_Gini_coefficient-ISO2; 43016_2023_849_MOESM3_ESM.xlsx-Absolute_annual_burden-ISO2
Caption: **Source data**  Source data for Figs. 1 and 3
Genes (13): BCAM CALR CFI DKK1 DOLK F2 HR LIPG LTA MCAT SI STS UCK2
